Paper: PMC5894357
Source: Rummagene, which extracts columns of genes from supplementary tables. Genes are given as human symbols even where the study used another organism, and not in the table's order.

Column: v1.xml-Table_3-Unnamed_0
Genes (11): C1QBP, C1R, CD47, CSF1, CXCL9, HLA-E, IDO1, LGALS3BP, LRRC32, SERPING1, WARS1

Column: v1.xml-Table_4-Unnamed_0
Genes (30): CCN2, COL12A1, COL15A1, COL16A1, COL1A1, COL1A2, COL2A1, COL3A1, COL4A1, COL4A2, COL5A1, COL5A2, COL6A2, COL6A3, ELN, FBLN1, FBN1, LAMA4, LAMB1, LAMC1, LOX, LOXL2, PLOD1, PLOD2, SPARC, THBS1, THBS2, TIMP1, TIMP3, TNC
